Gene lists read by software from the paper's tables and supplementary files (Rummagene). Names were converted to human gene symbols, whatever the organism studied; row order is not kept.

Genes (14): SOD1, CAT, BGLAP, TNFRSF11A, TRAP, TP53, GPX4, IFI27, GSR, TNFSF11, TNFRSF11B, CDKN2A, SOD2, GAPDH
Column: ijbsv14p0508.nxml--Name
Caption: total RNA from fresh tissue according to the standard protocol of the manufacturer. PrimeScript™ **1**  Sequences of primers employed for RT-PCRRunx2ReverseALPCOL-IOCNOPGRANKRANKLTRAPSOD1SOD2GSRGPX4CATP16P19P21P27P53GAPDH

Paper: PMC5968843
